Gene lists read by software from the paper's tables and supplementary files (Rummagene). Names were converted to human gene symbols, whatever the organism studied; row order is not kept.

Genes (8): CCL2, CCL4, CCL5, CXCL10, CXCL9, IL15, IL6, IL7
Column: fimmu-10-00430.nxml--Soluble_factors
Caption: infected patients and contained 22,000 vRNA copies/ml, and inflammatory as well as anti-inflammatory cytokines/chemokines (**Table 1**)  Cytokine and chemokine composition of the SP poolTGF-β1TGF-β2TGF-β3IL-6IL-7IL-15IL-1RAIL-8CCL11 (Eotaxin)CCL4CCL5CCL2CXCL9CXCL10

Paper: PMC6423065
